Paper: PMC4607256
Gene lists read by software from the paper's tables and supplementary files (Rummagene). Names were converted to human gene symbols, whatever the organism studied; row order is not kept.

Column: v1.xml-TABLE_1-Marker
Genes (16): IL3RA, CD19, CSF2RA, CD34, MME, KIT, CSF1R, PTPRC, CD14, CLEC4C, FLT3, CD33, CEACAM8, CD38, THBD, NCR1

Column: v1.xml-Table_2-Panel_1_15_color_identification
Genes (10): CSF2RA, MME, KIT, PTPRC, THBD, CD34, FLT3, CD14, IL3RA, CSF1R

Column: v1.xml-Table_2-Panel_2_15_color_characterization
Genes (9): CSF1R, CSF2RA, THBD, MME, CD34, CD14, KIT, FLT3, IL3RA

Column: v1.xml-Table_2-Panel_3_11_color_isolation
Genes (7): CD34, THBD, FLT3, IL3RA, CSF2RA, CSF1R, KIT
